Paper: PMC9768497 (part 4 of 8)
Gene lists read by software from the paper's tables and supplementary files (Rummagene). Names were converted to human gene symbols, whatever the organism studied; row order is not kept.

Column: Table1.xlsx-S1-Unnamed_5
Caption: Click here for additional data file
Genes (1888): MAFA, CRIM1, MAP2K2, PXDC1, DPM3, GSTZ1, ADAM21, CDCA5, KAZN, MACROD1, NFIL3, RGS5, PSMD5, SPC24, WASF3, SMC4, CCNL1, PRPF40B, ITGA10, GFAP, R3HDM4, RUMY3, CLYBL, NCF2, FBXL5, GADD45A, HMGB2, SDHAF4, STX8, TEKT2, SPON1, SPOCD1, DRC5, PIP5KL1, ZC3H12B, GARIN1B, OPCML, SIRAL2, FOSL1, LY96, RAMP1, MAFF, HSPA1A, ZFYVE27, TMEM242, AFG2B, ST3GAL1, CCNP, ZMYND10, SENP5, H2BC21, ANKLE1, FAM229B, SSUH2, CTF1, MRPS14, PER2, NRXN3, GNMT, CAMK1G, MYPN, BCAS4, TENM2, DNAH1, TFAP2E, MAP1LC3B, MAP3K8, GAS1, RDH12, GDF9, DNAH10, BICDL1, UQCC5, TIPARP, PSRC1, LRRC20, CSRNP1, SLFN11, ATP8B3, OSGIN1, SLC45A3, TMEM216, PIGB, FAM117A, CDV3, UTS2B, DNAH12, DPM2, HSPB1, CCL26, PPARD, PPDPF, COPZ2, RRH, CCN2, MXD3, RAD23A, EGFL7, XAB2, LY6G6C, RNF207, DPYSL4, RFC4, RPL27, ANKRD13A, NDUFS7, UBXN11, TLE2, ACP6, ABCC2, SRXN1, MAB21L1, OSBPL7, TAPBPL, B3GNT4, TMOD1, FOXD1, OSBPL5, SLC51A, WNT2B, HACL2, NUP210L, HGD, DDIT4, DCAF4L1, TUB, LUC7L3, NPM2, ADAM12, RNF19B, NCR3LG1, SLC12A8, TAS1R3, TSPAN31, CCDC146, FAAH, MGARP, RPS21, ROGDI, SUPV3L1, EFHD2, CSTPP1, OPN3, SVEP1, SLC35D2, CADM4, PRUNE2, TOB2, ALB, KLF4, RABL2A, CORO6, IL12A, SLC1A1, DPP7, RNF44, MISP, TNFSF4, B3GAT3, HAS3, F10, SLC2A5, RAB43, H2AC6, PDZK1, PWWP2B, OLFML2B, IGSF9, PPM1M, SNRPA, GPR160, TTLL9, KRT18, OXTR, PSPH, URM1, GPRIN3, RPL26L1, IFT140, METTL2A, CERS4, RNF126, H2AJ, DOCK2, BMP8B, C19orf53, B3GALNT1, ZNF773, POLD1, SLC28A3, POLE3, SAXO2, BBLN, RHBDL2, PER1, ARL3, CMTM7, NOL8, IQGAP3, SYNGR1, BCAS3, SYNGR2, RSPH4A, CLP1, NEK11, CPNE7, HOXA11, DNAH2, ITGAM, FBLN1, TTN, RCAN1, ARRDC1, PNLDC1, NEIL1, HLA-F, KIF2C, QRFP, NPAS1, H1-10, BTK, TTLL1, SGCA, C4A, DNAJC7, KCNS1, MSH4, KLHL35, ZNF57, COA3, SEMA4A, OPRL1, MMRN2, PDE2A, KRT32, HSD17B6, CBX4, MLF1, STKLD1, COMMD6, SURF6, RASL10B, RTL8C, PARL, ECM2, TRIR, BAAT, TEX14, TMEM38A, LDLR, ENTREP2, TREX2, AMDHD2, LGALS9, CCDC28B, FBLN2, AP2M1, VSIG10L, NRBP2, VWA5B2, IQCK, EFEMP1, TMA7, RABEPK, MFSD12, RPL35, PCED1A, CACFD1, HOXB9, MYO15B, KRT80, UQCC3, MACROH2A2, LASP1NB, TBKBP1, PRR11, SLC44A2, ZNF738, RFK, NADSYN1, CCDC81, TRAIP, DDX21, NOLC1, TINCR, IDI1, DCDC2B, RUVBL2, STXBP2, IL18BP, P2RY11, ZDHHC1, EGR3, INKA1, GRAMD1C, KYAT3, LEKR1, GEM, DEPDC1, ANKS6, TCEAL4, PCDHB12, STK32C, TXNIP, CITED2, NR1D1, TSNARE1, ATF7IP2, NXF3, SSTR1, PROZ, HEATR4, FOLR3, LBX2, DBH, HAP1, RGS7, SCRN2, ZNF136, PMAIP1, SOX30, MVB12A, FAM174C, KBTBD8, SLFN13, DNAJC6, METRNL, CA9, ATP5MK, GPD1, FAM228B, EIF3G, ZNF121, CD320, TRAPPC6A, EIF1, CEP70, COQ10A, DPCD, GRTP1, NMRK1, FIG4, NPDC1, HACD4, MAP2K3, ARHGAP31, ERRFI1, DYNLT2, GPHRB, TUBB4A, ZSCAN5A, EVA1A, BTG1, IAH1, TMC6, MFAP4, MAP3K15, NAALAD2, MIDN, MAPK8IP2, SPRY1, PRKAR1B, ITPRIP, ACTR3B, EVL, PSMB10, FMN2, CAVIN1, CEBPG, ZNF428, AP3B2, APLN, PIN1, GPX4, CIRBP, KLHL22, TXNDC12, MKX, PYROXD2, KCNAB2, SKA2, SYNE4, LSMEM1, CALD1, HEXD, SPATA2, SMYD3, TIMM8B, FAM219A, CTIF, KRCC1, TRIM59, MAPK13, ZNF140, RPH3AL, CHRM4, TUBB3, COPS9, ZNF442, ACTC1, AMY2B, ZNF627, MYO7B, HES6, CCDC149, NAPRT, SLC7A11, INTS6L, DUSP1, EFCAB12, TACC3, RGS11, NTN3, GRIN3A, SEM1, RUMY2, PKDREJ, ZNF670, DLX6, FHAD1, HBEGF, ASNS, APOLD1, TECTA, PCDHGB7, LXN, DBNDD1, BST1, DDX31, FEM1A, DAPK1, SYT12, MTCP1, PDK4, HNRNPF, JUN, SIRT5, MYC, SDK1, SLC25A42, STX10, C3orf70, EGR2, MCCC1, ETV2, C2orf15, SPMIP6, MINAR1, FAM110A, IZUMO4, PROS1, DNPH1, KRT34, SHISAL1, HSF4, CFP, RABL6, UQCC4, C5, CAP2, ERICH5, EPB41L4A, ZCCHC7, ABCA10, CD160, CCNB1, CDKL3, KDM6B, PKD1L1, AQP3, HAUS6, RPL7A, SLC34A3, ARHGAP30, C5orf46, SINHCAF, TSPOAP1, CCDC121, UBE2S, DDX39A, CCNG2, QPCTL, ARLN, CDK15, TUBB2A, REM2, OR7D2, EVI2A, ESAM, FSD1L, SS18L2, ATP5IF1, CCN1, SNORC, CHCHD6, NLGN3, DHRS11, LY6G5C, CLDN15, TICAM1, ARHGEF6, RUNX1, U2AF1L4, ANK2, JAM3, SOX15, LMO4, ZNF703, PTPRH, SPOCK2, NUTM2B, ASIC1, HOXB8, EFR3B, FSTL1, LMTK1, KRT19, PFKM, TM7SF2, CLPP, YPEL1, NR4A3, ECI1, BACC1, TPH1, ABCC9, RAB44, CORO2B, TSC22D3, BHLHE41, RPL22, PLA2G4C, ZNF169, RASL11A, AVIL, TSGA10, ELOF1, PANO1, FAM131A, CACHD1, SHOC1, CD70, RORA, DOK2, CSF1, GPR37L1, NR1H3, MSX1, ZNF415, CMKLR2, PCED1B, ELP5, ENDOV, NHLH1, REEP6, GALNT16, BGN, CAVIN3, COTL1, IL3RA, PCSK6, ZNF302, SETSIP, NFATC1, TIMM29, ZNF317, PRELID3A, LGI2, RND1, ZNF512, TSPO, SPIRE2, EFCAB11, PRR22, IL12RB2, SLC50A1, TYMP, FPGS, EVI5L, CDK18, RUMY1, ASF1B, SOWAHD, CLASRP, SMNDC1, FAM13C, MAPT, FAT2, LAMA2, ACOX3, ERMAP, ZNF557, ZDHHC11, LONRF3, ADCY5, SIGIRR, MZT2B, SNX32, MMP25, CDK5R1, TMEM40, TIMM13, N4BP2L1, HERPUD1, OVGP1, PSG4, NUTM2D, TEF, EDF1, MAP3K13, CD83, LZTS3, RPL22L1, KRT10, MIF, CACNA1A, CFAP119, POLN, H2BC18, UHRF1, SHC2, STC2, CFAP92, KLRD1, TROAP, SERPING1, SRSF7, CACNG4, ZFP2, BCAT2, SPX, SAP30, CDC37, PLAC8L1, VKORC1, SPATA13, CCNA2, PALD1, ZNF558, ZFPM1, ANG, GPR156, ALDOC, BCL2L15, FHDC1, PCDHB9, LEF1, PEPD, ITGB2, ROM1, XPA, CCDC107, ANAPC15, ZNF432, VAMP2, KLHL3, ATF3, IFT20, MELTF, FBXO31, SPEF1, MVD, ST6GALNAC3, PPAN, CDNF, KLHDC4, SLC2A12, KCNB1, E2F2, SURF2, ANKRD10, PLAC8, ZBTB43, CNKSR1, NEXN, DRD4, CCDC85C, MSMO1, ZNF724, SLC7A5, ANGPTL2, LBH, RAMP2, BEX4, RCSD1, MYCT1, RASGRP3, HLA-DOB, DNM1, CPA3, CDC20, RHOU, ST8SIA5, ALDH3B1, HEXIM1, TMEM269, POPDC2, TCAP, ITGA2B, RARA, SLC13A4, SEL1L3, DCAF15, DCTN3, ZNF354C, TMEM175, GSTM3, ANKRD1, IGFLR1, THAP2, MGAT3, DLGAP5, NEUROG2, IFI35, YJEFN3, NDN, NPIPB2, DIPK2A, CRISPLD2, TRA2B, IFI27L2, FAM89A, ADM5, TJP3, SH2B1, ZNF830, ACSF2, NIPSNAP3A, UBAP1L, CCDC80, ADAMTS2, PKDCC, TMEM52B, ADAMTSL1, ATOH8, GLP2R, SAMD12, FAM167A, BBC3, ADM2, PLEKHD1, ANXA3, ALPK3, FBXO24, GCNA, NXN, KIF26A, PAQR6, ZCCHC18, RASSF9, LAG3, PCDH10, CFAP161, MC1R, ZBTB6, ZYX, SLC52A1, C4BPB, CCDC88C, TRAPPC5, HSPA2, RHOD, ATF4, CHD5, BIRC5, BNIP3, MRPL4, VIM, BRI3, NME2, MPND, RHBDL1, ZNF596, PIWIL2, CCNT1, IER5L, LRTOMT, C1orf52, TMEM88, WHRN, GIPC2, PXYLP1, FIBP, SEMA3E, GGACT, NOSTRIN, MRPL54, KLC3, MEX3D, CIMAP1B, SGTA, HMGN3, RTN4R, TAF7, RSPH9, CD177, IRX5, ADSS1, FOXF2, KLF2, EIF4A1, ABAT, SLC9C1, LRRC4, ADRA1B, TP53, CGRRF1, ARL10, FOXL1, GAS2L3, SHISA2, CD37, BUB1, TWNK, KCNN1, CLK1, PTGR1, D2HGDH, CUTA, GLRX, EVI2B, TIGAR, GPR157, EFHC2, DIDO1, CFD, SPSB1, USP6, ARHGDIB, NOP2, MYOM3, GTF3C4, MEGF6, KLF17, PFDN6, GLDC, TPM1, CDH11, NRARP, CETP, GALR2, GJC2, AJM1, POLR1C, TMEFF2, KYAT1, NAT14, GNG7, ZNF440, SURF1, INSYN1, LENG9, KIF23, CAPS, SMPD3, LTA, PBK, GABRR2, RPL35A, RADIL, SHISA7, TNXB, EPHB3, CHCHD1, F2, DNAJB11, CPT1C, HACD1, PLEKHG6, RABGGTB, CYLD, SPACDR, CDH13, MTFR2, GPT2, KRT33B, CACNA2D2, C20orf204, PNPLA7, TMEM243, PSMG4, SMAD6, MMP24, RAB11FIP4, CDCA3, CNN1, PPP1R7, SBK1, EGLN3, AOC3, LRRC56, NUTM2A, RASGRP2, VEPH1, EDA2R, CORO7, AP1M2, CENPA, SHLD1, MPV17, NFKBIA, FBLN5, NUP210, SNAPC1, PPP1R3C, WDR74, MYO5B, AMH, FIBCD1, PLCH2, BCL2L12, JUNB, DHCR7, SPI1, CDCA7, TUBB4B, ECSIT, MED26, CDC42EP1, TRIB3, SRSF5, MAPRE3, SAMD11, SLC8A2, TRABD, B4GALNT2, RRAD, SLC39A13, BCAM, TSPAN18, RIMS3, AGAP6, RPS15, ZACN, SLC26A4, RPS6, HMG20B, TTYH2, FANK1, AK4, LONP1, EDN1, ZNF34, DIPK1B, EFNA3, IRF5, LGALS4, ZNF486, LRRC23, ZFC3H1, CARMIL2, RND3, PHLDA2, KHDC4, MAP7D2, CLDN6, COLGALT2, MFNG, DNAL4, AIFM3, TAF1D, PMF1, TNFRSF13C, HOPX, LGALS2, S100A14, MGAM, TMEM8B, EEF2, DNASE2, SPNS2, SAXO1, PPOX, KIF26B, SPTBN5, IFITM2, CDON, SH3RF2, DIMT1, DPYD, CTXN1, CFAP53, GADD45GIP1, NCBP2, CYGB, NGF, POLR2J, SPTB, GRIN1, SLC16A6, SCART1, CCDC116, UQCRC2, FAM229A, RUMY4, MSL2, CLCF1, FOXO4, LRATD2, CCDC191, MRPS2, SYNE3, ONECUT2, TUFT1, ODAD2, RBBP6, TAF4B, DOCK6, HGFAC, LENG8, TMEM184A, PPIH, MYH15, HID1, ATG4D, SGCG, GPSM1, CCDC85A, PIERCE1, DLL1, KLF11, HSPB6, TSGA10IP, SCX, TRIM73, PRR16, FAM53A, YRDC, ABI3BP, P2RX7, NOP16, LRRC73, GMPR, ALPK1, NEK5, CD38, BEX3, PHKG1, PDIA2, CCNB2, FAM107B, MUS81, CEMIP, HSPA5, ANAPC11, PCBD1, ICAM5, BTBD2, PCDHA3, CD72, SDCBP2, ZNF425, BCL2L11, CCDC38, GNAZ, DNAH17, ABR, CFAP43, APC2, BAHCC1, ARL4A, ZFP36L2, IRF1, RASGRP1, CUBN, AZIN2, LAYN, FNDC11, ACTRT3, EHHADH, KLF6, BEX1, DHRS12, OVCH2, TMEM106A, LRIT3, MRPL41, SLC6A9, PIM1, HAGH, KCNK12, RPS28, C2, SPNS3, ALDH1L2, GUCA1B, ARHGDIG, MYEF2, BAMBI, PMPCA, ZBED3, CDCA8, BPHL, TTLL11, SPMIP1, DCAF4, SMKR1, SCUBE2, GNB3, AMZ1, ZER1, CARM1, MRPL47, UBXN6, ING4, PIANP, USP44, CHRNB1, ALX1, OR2T8, ATP5MC1, GAL, UBB, HSD11B1L, PAQR9, MYH14, EIF2AK3, DCUN1D5, PLK1, LNP1, SERTAD1, CDC26, SNAPC5, GRB7, SERPINF2, TPM2, GLB1L3, PAIP2B, GPR35, CHKA, SRSF3, CHRM2, SH2D3C, SLC25A10, WNT5B, TMEM236, DGKI, C20orf96, TTC32, SLC75A1, VSTM2L, CBY1, GPNMB, THOC6, NDUFB6, ALDH4A1, PPM1F, CYS1, ELFN1, MAP3K7CL, LSM7, GSTA4, FRY, POU6F1, PSG1, TMEM141, ST6GALNAC5, ALKBH7, C18orf32, HOOK2, SOCS1, CDK20, EFNA1, C6orf132, NFKB1, CPA4, ZNF551, NTHL1, DEPDC7, MPLKIP, AK5, TNK1, TBC1D10C, SYT15, SMIM11, ZNF726, CARS1, DCDC2, KPNA2, HSPA6, SLC66A3, KCP, TMEM240, FOXC1, GABARAPL2, ADCY10, CAMK2B, CFAP97D1, ZNF586, ETFRF1, GATA2, RASD1, CDHR2, SLC2A10, NDUFB7, ZNF778, RNF122, RALGPS1, FAM184B, ALDOB, NEK10, KRTAP2-3, ARHGAP33, TIGD3, VPS35L, PALM, CLDN9, ZNF510, CA14, EBF4, GSTO2, CLDND2, SACK1G, CRB2, DHRS7B, CYP51A1, MICOS13, FTCD, KLK14, C6orf52, LOX, PHYHD1, SLC41A1, PIGZ, FSD1, ADAMTS1, TYRP1, UBL5, NUTM2F, CTSW, DLX2, NNAT, ETHE1, REEP1, HAGHL, FBXO10, SLC29A4, RETREG1, SLC27A2, PDE1C, GTF2IRD2, LYPD3, ABCA3, RANGRF, NUTM2G, GADD45B, ZNF580, SPAG16, TMEM259, GPR83, SLC3A2, PCDHGA9, PTER, SLC9A5, CFAP263, KATNIP, ADAM11, MKRN3, BAIAP3, SMCO4, METTL3, SLC43A2, ADPRHL1, SAMD10, PTAFR, CCDC85B, FGF22, TRIM35, TMEM220, CREB3L1, GALNTL6, TPM4, FOXC2, COL13A1, POP5, TUBB1, PRRX2, POU5F1, PSMB7, SIAH2, ZSWIM4, KLHL21, CCDC74B, RPL36, PDGFRL, SPARC, RBM15, CEACAM19, TEX29, TDRKH, HK2, HSCB, TSLP, LDHA, BEAN1, MYOZ3, ECT2, VPS16, NRF1, TSPAN15, EEF1AKMT4, THYN1, SPPL2B, TIMM44, LHPP, TMEM39A, FAM222A, NUPR1, C22orf23, CRYZ, FAM216A, PYGM, CELF5, FAM241A, ZBTB7A, NFASC, KCTD15, CYB561, KIAA1614, MYLK3, EGR1, KAZALD1, ADAP1, GRIN2C, NUDT8, ID2, RHPN1, GTF2IRD2B, LIMS2, PCDHB10, GET3, CHAF1A, ATG101, MAD2L1, RAPGEFL1, ITPR1, SPTBN4, LRSAM1, COX8A, NPHP1, GPALPP1, ACAP1, PSMC3IP, SLC1A5, ITGB4, IL11RA, ASPRV1, CCL28, TMEM140, COL5A3, MYL12A, ADAM23, TGIF2, SSNA1, TAS2R5, ZNF469, IFT172, SMIM26, OBSCN, STAC3, FBXO36, KIF17, DUSP2, MRC1, LRRC7, DECR1, C5AR1, IL21R, STAT5A, DBR1, EFCAB5, GATD1, TECR, TMEM217, MYDGF, TBC1D22A, ZFP36, COX17, COL8A1, SACK1E, TPD52, MYL9, CCDC62, LMOD1, TMED1, SNCAIP, INHBE, CACTIN, KIAA1586, SELPLG, IQCN, PIF1, TIPE1, SLC25A25, LPAR5, CCBE1, LYAR, NTN4, ASB16, IGFBP3, NME5, TTYH1, TRPM4, SPACA9, LRRC8E, SLC30A1, PAMR1, SPAG4, NNMT, NEURL3, SNRPN, ATP2A1, MYLIP, ACRBP, PRLR, ZBTB5, KIRREL3, PTGS2, RHOBTB3, NLRC4, PSAT1, BHLHE40, NXNL2, MAST1, LY6E, DDN, JSRP1, RSRP1, MPIG6B, ATP6V1C2, AEBP1, CKS1B, LIF, COCH, JDP2, SLCO5A1, STK11, ULBP1, IQCE, DIRAS1, MPP4, TBC1D2, HPS1, FOS, CLEC2D, BCKDHB, TIMM17B, SYCE2, PLIN3, CEP112, WFIKKN1, EXO5, B9D1, PLD6, ALDH8A1, CYP27B1, PIWIL4, C9orf85, RNF7, FUOM, PCSK4, PTRHD1, ACBD4, NEK2, MRPS24, NDUFA11, ARL14EPL, SAMD4A, TACR2, ZNF296, DLX3, TRPV1, EIF4A2, ARPC5L, NTNG1, LILRA6, SERPINA1, NANS, SEC31B, CENPN, DUSP5, NXPH4, C9orf152, CDKN2D, TPRA1, PDE6D, MUC1, RAB20, ZNF275, POLR2H, GRHPR, TMEM45A, NANOS3, MIF4GD, PRDX2, PEMT, ARMCX3, SEMA6B, GSDMB, NCBP2AS2, VWA7, NR4A2, RPS6KL1, GAS6, FAM162A, UPK1A, TBC1D30, ENDOG, SLIT3, LILRB3, UBE2C, PARD3B, EEF1A2, BEND7, NUDT17, IRAK1, QRICH2, PYCR1, KCNC3, ZBTB2, LTB, TBX2, HIC1, SDSL, GPR155, AURKA, MROH6, TMUB2, CD200R1, MORN2, NAALADL2, CTSV, LHX3, ZNF367, TDRD12, GFRA1, TFB2M, JPH2, CD14, ATP5F1D, NTMT1, TBX19, ETFB, SH3GLB2, SACK1D, ARRDC4, KIF9, RAB5C, KCNAB3, INF2, FAM86B1, BLOC1S4, HLA-DMA, KIF20A, DDAH2, WDR86, JPH3, LRRC43, APBB1IP, ACYP1, PPP1R3F, TPGS1, SARDH, TUSC1, COMTD1, PLPPR3, SLC31A2, CDKN1C, KIAA0513, ABHD17A, HPX, CKS2, PTK6, ACTG1, RIDA, FOSB, SOWAHC, TUBE1, ANXA1, ALG14, HSPA1B, C19orf25, FNDC4, ICAM1, SWI5, SLITRK3, TCF3, RHD, PIM3, PCDH18, CREB5, SLCO2A1, BSCL2, FGF1, DDIT3, ZNF251, PPP1R15A, PILRA, NRTN, IQCB1, SLC25A32, DIO1, ALG2, ZIK1, DMPK, THEM4, ZBTB34, SLC25A23, TXNL4B, CALR, DMTN, INPP5J, NEK6, ARL6IP1, CCL5, NUF2, DEPTOR, AIF1L, HSPB9, C2orf92, CRYL1, ZCCHC24, GCDH, RAB26, MATN4, GNG10, RGS4, DNHD1, GRIK1, ACBD7, PIMREG, COL18A1, TMEM255B, CDC42EP5, PMPCB, DNAH11, LRRC3, NME7, CIART, LAT2, HES4, PSPN, ZNF878, EEFSEC, ZNF502, TMEM205, DNAJA4, DNAJB1, RNF39, TUBA1C, CRAT, PLIN4, RGCC, POLR1E, ZNF418, IL34, RGS20, COX6B2, FZD7, GNB1L, AOC2, ZNF358, ECHDC2, BIRC2, LARP6, XBP1, ASB5, SLC25A36, GPBAR1, FAM43A, GRPEL1, FJX1, CCDC74A, ALDH1B1, OAZ1, EPHA5, ABHD17B, SLC27A5, ERVW-1, KRT7, NR2C2AP, ITGAL, SBNO2, LMNB2, FBXL12, SLC45A4, DALRD3, ERCC2, MCMDC2, RILPL1, FES, CCDC159, NOG, MYH3, PDLIM2, TRIM74, AURKB, PFKFB3, SPATA31H1, ERBB3, TMEM119, ZNF441, STS, SLC38A12, RTN4RL2, PIK3IP1, TNFRSF1B, MYCL, DNAJC19, SHFL, FBLN7, STAP2, PCDHB11, ADAMTSL4, CRY1, TEKTIP1, FCGBP, TLL1, GRK5, RGS2, MIIP, ZHX2, PHF19, ASIC3, TTF1, DCXR, MEIOC, TTLL3, GNRH2, TAGLN, WDR18, MMAB, DEF6, SARM1, FAM32A, POSTN, DNAJB6, EHD1, DNAAF11, IGIP, SULF1, NEB, FN3K, AMOTL2, POLR2E, SIRT6, CDKN3, LMF1, SORD, CFB, CHAC1, CSTF3, PPFIA3, NYNRIN, NDUFB5, ATAT1, ATP6V1E2, TMC4, TENT5C, YIPF2, MATN2, RBMS3, PACS2, BTN1A1, FBXW9, POLR3GL, LDHB, MED27, TMEM44, TAF7L, SLC16A11, CYB5A, CDKN2A, IER2, OR2W3, GRIN2A, P4HA1, DHX58, PSG5, OPRD1, SGTB, NPPB, C1orf162, ZNF503, ERN1, BCL6, HMMR, NIP7, GPR17, SPAG7, GAA, ID4, ADM, DZIP3, SLC9A9, DCAKD, RTL3, RAB33A, CATSPERH, LRP5, C14orf39, TRPM3, WDR38, ZNF814, CLEC18B, NPIPB9, MNS1, SLFN5, ARV1, MEIS3, CCDC40, SLC33A2, ZNF597, ISCA1, TRAF1, LRRC4B, NOXA1, LAMTOR4, DIO2, RHBDL3, NDUFA8, DYNLT1, HCLS1, CEP55, CPED1, KATNAL2, EDN2, ENKUR, POMT1, APOBEC3G, PLEKHJ1, HMCES, IL16, CLTA, PDK1, NOCT, NR4A1, QTRT1, NGEF, MAFK, MAGI2, PEX5L, NCAM2, UCP3, FBXW10, PPFIA4, SULT1B1, PTPN6, FSTL3, RGS3, FSCN2, MAP1LC3B2, MAGOH, BTG2, IER5, MCOLN1, HSPE1, ALPK2, RTN1, UBOX5, CSPG5, COL11A2, ISL2, APCDD1L, ANKRD16, APOM, S1PR3, BAG3, DUSP8, NDUFA2, TSEN15, MRNIP, ADAMTS13, COL11A1, NIPSNAP1, ACTG2, VASN, ASPHD1, NAA38, SNAI1, PSG9, SATB1, GRB10, CAND2, TMEM160, ATOH7, SHB, C7orf57
